Paper: PMC9348633
Gene lists read by software from the paper's tables and supplementary files (Rummagene). Names were converted to human gene symbols, whatever the organism studied; row order is not kept.

Column: LSA-2022-01584_TableS1.xlsx-List_of_genes_in_the_library-Gene_Symbol
Genes (312): G3BP1, MCM10, XPA, OGG1, SND1, HSPD1, FANCI, MMS19, TIMELESS, H2AZ1, SOX4, POLK, RDM1, MAD2L2, PAICS, RAD54L, PSME2, NBN, CETN2, CHFR, TUBB, PMS1, TBL1XR1, TPX2, TDG, BLM, CCT5, UPF1, CCNH, CDC45, MCM3, NHEJ1, TELO2, DDX47, RIF1, RAD54B, BRIP1, RAD9A, NABP1, PMS2, FAAP100, RFC4, CDC50A, RPA2, RNF8, ERCC6, WDR48, RAD50, EXO1, TARDBP, POLB, SSBP1, DMC1, POLD1, ATXN1, FAN1, ERCC5, DCLRE1C, EHMT1, DKC1, SLX4, COPB2, RAD51D, NCBP2, RECQL, MCM5, ERH, EIF4A3, FANCB, RAD51, MCM8, RAD23B, MDM2, ERCC1, CDC6, FANCG, TREX2, TERF2IP, GRWD1, RHNO1, COL1A2, WRNIP1, ALKBH3, NUP205, ZDHHC17, TOP2A, PARP1, PRDX4, ERCC2, MLH1, REV3L, TP53BP1, DNA2, HNRNPA2B1, POLM, APEX2, TINF2, PCLAF, ATAD5, THRAP3, BAG6, HSP90B1, FANCC, MED1, ENDOV, RBM4, DDB1, MLH3, UNG, CEP164, TNKS, DTD1, MSH6, OGT, SNRPE, TRDMT1, PAFAH1B3, POLN, UBE2T, MCM4, MMS22L, LDHA, PHF7, FAAP20, C10orf62, MDC1, RAD51C, RAD9B, MTHFD2, GTF2H3, XRCC2, UBE2A, CLOCK, TARS1, PCNA, RMI1, BRCC3, H2AX, FANCM, MSH3, SPO11, AHCY, KDELR2, FANCA, NEIL1, LIG3, MANF, REV1, RBBP8, CRNN, GINS3, ZBTB20, RPL13, MNAT1, FEN1, PALB2, MRPS12, SNRPF, MEN1, RRM2B, GTF2H5, GINS4, RPL35, MECP2, GINS2, RRM1, TRAF4, ATXN3, SMUG1, MYL4, ACD, WRN, HUS1, CARM1, APEX1, TGIF1, FANCL, TERF1, XRCC1, CBX3, RECQL4, UIMC1, HELQ, MUTYH, BARD1, FAAP24, SSR1, EZH2, XRCC6, EME1, MCM9, RFWD3, FANCE, MCM7, CCAR2, TP53, RPA1, SLX1A, NEIL3, PRMT5, UBE2B, RPA3, TERF2, POLI, PSMC4, POLE, PRMT1, TONSL, DVL3, RAD18, RAD51AP2, ERCC4, NUMA1, BPIFB1, BRCA2, FANCD2, INTS7, RAD23A, TRIM28, GEN1, MSH5, FUS, ALKBH2, LMO7, TERT, TICRR, XRCC5, DDB2, XRCC3, RNF168, NEIL2, MSH2, NUDT1, HSPE1, PRDX2, BRCA1, ILF2, GTF2H2, E2F5, GFUS, WDR77, XAB2, EXD2, MSH4, CRIP2, UBE2N, NABP2, MPG, CANX, SLX1B, LIG4, POLH, GTF2H4, CKS2, MGMT, LIG1, SDHC, IFNGR2, PARP2, RTEL1, RPL27, KPNA2, XPC, RAD1, NTHL1, DCLRE1B, RRM2, RECQL5, MCM6, NONO, ERCC3, POLQ, CCT4, RAD52, TIPIN, POLL, TREX1, TOPBP1, TRMO, TDP1, ABRAXAS1, RAD51B, PARPBP, IARS1, CLSPN, POLG, ERCC8, PTMA, APTX, DCLRE1A, MRPL3, RMI2, PAXIP1, KMT2A, FANCF, GMNC, GMNN, EMSY, MCM2, VCP, XRCC4, POT1, GINS1, RPA4, CDT1, MRE11, GTF2H1, RAD51AP1, MDM4, MUS81, ACLY, RAD17

Column: LSA-2022-01584_TableS1.xlsx-Ranking-Unnamed_1; LSA-2022-01584_TableS1.xlsx-Ranking-Unnamed_2; LSA-2022-01584_TableS1.xlsx-Ranking-Unnamed_3; LSA-2022-01584_TableS1.xlsx-Ranking-Unnamed_4; LSA-2022-01584_TableS1.xlsx-Ranking-Unnamed_5; and 3 more
Genes (486): HNRNPA2B1, MSH2, ITK, TERT, KPNA2, FAN1, TOP2A, AMHR2, CSNK1D, MYL4, DCK, POLM, MTHFD2, MCM2, NTHL1, MOK, BRAF, GRK4, TUBB, FGFR1, CDK7, FLT3, DGKG, CDK4, NUMA1, TICRR, MMS19, PGK1, HSP90B1, DVL3, FANCB, ALKBH3, CSK, RAD50, ACVRL1, GTF2H3, CDC45, CD2, CHKA, UIMC1, BUB1, MGMT, BARD1, REV1, PRMT5, RDM1, RAD51C, EPHA3, FGR, VCP, DCLRE1C, TGIF1, CALM1, SDHC, BTK, EMSY, ACVR2B, HUS1, CARM1, TIPIN, GEN1, PHF7, MEN1, SLX1B, DDR1, DYRK2, DYRK3, PRMT1, TDG, NUDT1, PDGFRL, APTX, CCAR2, POLD1, CCT4, RFC4, TBK1, NBN, BMPR1B, XRCC3, RPA4, EZH2, MCM9, CAMK2D, EHMT1, GTF2H4, THRAP3, CRNN, C10orf62, PRKDC, PRKD3, EIF4A3, RECQL5, ITPK1, RAD51AP1, MCM10, BPIFB1, CKS2, CAMK2A, DYRK1A, FANCD2, MDC1, FANCA, ERCC5, TREX1, DMC1, BRCA2, FANCF, AKT2, MCM4, WEE1, ITPKA, PIP4K2B, EPHA7, SLX1A, RAD23B, TRIM28, MAPK14, GMNN, CLK2, DTYMK, ACVR2A, CSNK1A1, GINS2, MTOR, CHFR, MRPL3, EPHA5, GRWD1, DDB1, ATR, GTF2H5, ARAF, PAXIP1, RPA2, SNRPF, G3BP1, ERH, UBE2B, POLL, GK2, CKMT1B, FRK, AK1, MCM8, TINF2, FES, GCK, MAPKAPK2, CDK6, MATK, TDP1, XRCC6, RAD54B, EME1, MAP3K8, COL1A2, LIG1, DGUOK, MUS81, TP53, ERBB2, CCT5, REV3L, UBE2N, XPA, IP6K2, CDK8, TRAF4, GRK3, FANCL, GFUS, RAD18, FANCM, TP53BP1, MDM4, TNKS, MSH3, SPO11, RPL27, DCLRE1B, UBE2A, RRM2B, SSBP1, RRM2, JAK2, AXL, SOX4, XPC, PARPBP, PARP2, NEIL1, RPA1, RBM4, EXD2, MAP4K3, INSR, FEN1, MARK2, MCM3, EPHA4, MPG, MUTYH, NUAK1, JAK3, NONO, RIF1, POLB, FGFR3, TREX2, RAD52, GINS1, RAD51, SND1, PALB2, ERCC4, RAD17, BMX, FLT4, PLK2, POLH, TERF2, CKB, RAD51D, RRM1, BRCC3, E2F5, CSNK1G3, EGFR, PIK3R4, TELO2, MSH4, CAMK4, HSPE1, SMUG1, GCKR, INTS7, CDK9, CHUK, AURKA, PSMC4, FAAP20, RAD23A, MLH1, TBL1XR1, H2AZ1, RAD1, MANF, IRAK1, PLK3, LDHA, RECQL, EPHB2, KMT2A, CKMT2, CDK11B, BUB1B, NME5, EPHB1, JAK1, PIP5K1B, PAFAH1B3, BRCA1, BLM, RTEL1, FGFR4, FAAP24, MAD2L2, RMI2, ADK, MCM6, XRCC4, GRK2, CRIP2, CSNK2A1, ERCC1, TRDMT1, FYN, MRE11, MNAT1, LIG4, DGKA, TTK, OGG1, PCNA, GTF2H1, CDC6, ACD, SGK1, MELK, PLK1, FER, APEX2, POLN, XRCC2, NEIL3, MSH6, GTF2H2, RECQL4, NHEJ1, RAD51AP2, BAG6, POLK, NEK2, FGFR2, FANCG, GINS4, CDC50A, ITPKB, LIG3, EPHB4, CLOCK, CAMK2G, ERBB4, CLK1, EPHA1, RPL13, ILK, WDR77, WDR48, PSME2, POLI, CBX3, STK24, TERF2IP, SSR1, RPL35, PMS2, TIMELESS, ERCC2, ALKBH2, CDK10, AHCY, AKT1, CDT1, KDR, RIPK2, TONSL, LMO7, IFNGR2, PRKAA1, DDB2, H2AX, PRDX4, ATAD5, CDK2, RFWD3, DOK1, APEX1, EPHB6, MDM2, RIOK2, CCNH, FAAP100, WRNIP1, MMS22L, RAD54L, GK, ERCC8, FANCI, EXO1, CHEK1, ATXN1, BMPR2, RAD9A, RAD51B, PCLAF, DCLRE1A, NABP2, ABL2, CDK3, COPB2, POLE, KHK, XRCC5, NUP205, ACVR1B, RNF168, CDK5, ULK1, CSF1R, PTMA, ZDHHC17, RMI1, ERCC3, GMNC, GALK1, PARP1, FLT1, KDELR2, UNG, COASY, TOPBP1, MECP2, ABRAXAS1, XRCC1, ATXN3, ACVR1, TRMO, TARS1, RAD9B, ATM, DAPK3, CSNK2A2, CSNK1E, HSPD1, CALM2, FANCE, NABP1, ABL1, DMPK, DTD1, EPHA8, ZBTB20, TPX2, CALM3, MED1, DNA2, FANCC, PI4KA, TERF1, PIP5K1A, SLX4, PRDX2, ERBB3, UPF1, CETN2, PRPS1L1, ENDOV, SNRPE, IRAK2, POLG, XAB2, EPHB3, ERCC6, ILF2, CKM, MCM7, CSNK1G2, DAPK1, GINS3, PAICS, ALK, RHNO1, HELQ, EPHA2, DDX47, DKC1, KIT, UBE2T, CANX, TARDBP, TK2, RPA3, OGT, PTK2B, CAMK2B, POT1, DGKQ, BRIP1, HIPK3, POLQ, GAK, MCM5, CEP164, DGKB, GALK2, INSRR, WRN, BLK, MAST2, MSH5, IARS1, RNF8, ACLY, NCBP2, PMS1, MLH3, RBBP8, BMPR1A, FUS, CLK3, AK2, NEIL2, CLSPN, MRPS12
